Paper: PMC9386203
Gene lists read by software from the paper's tables and supplementary files (Rummagene). Names were converted to human gene symbols, whatever the organism studied; row order is not kept.

Column: 281_2022_958_MOESM1_ESM.docx-0-MARKER
Caption: summary of the markers used in mass cytometry studies is listed in Supplemental Table **1**  Supplementary file1 (DOCX 174 KB)
Genes (24): B3GAT1 CCR4 CCR6 CD14 CD19 CD24 CD274 CD28 CD38 CD4 CD68 CD86 CD8A CEACAM8 CTLA4 CXCR3 CXCR5 ENTPD1 FOXP3 IL3RA IL7R LILRA5 NCAM1 PTPRC
